Paper: PMC10850474
Gene lists read by software from the paper's tables and supplementary files (Rummagene). Names were converted to human gene symbols, whatever the organism studied; row order is not kept.

Column: 41598_2024_Article_52045.nxml-Table_2-Fractions
Genes (9): ATP5PF, F10, F11, F12, F3, F5, F7, F8, F9
